Paper: PMC12167349
Gene lists read by software from the paper's tables and supplementary files (Rummagene). Names were converted to human gene symbols, whatever the organism studied; row order is not kept.

Column: 10495_2025_2112_MOESM1_ESM.xlsx-Sheet1-Metabolism-related_genes_N_1049
Genes (1044): GPX4, APOA1, RXRB, RXRA, CHPT1, AOC2, PLCE1, ADIPOR2, CERS5, UGT2B4, NSD3, HMGCS2, KMT2C, PLCD4, THNSL2, PLCG2, PLD4, PGM1, PRPS2, GPX7, THNSL1, AGRP, GLYCTK, G6PC2, BCAT2, SMPD2, LRP2, ARG2, PKLR, PIK3C3, PCYOX1L, GPI, CYP46A1, CARNS1, GPAT4, PMM2, NFKB1, GPD2, UGDH, SQLE, HIBADH, IDO2, IDH3A, PFKP, ENO3, CYB5R1, KMT2D, GPAT3, TIGAR, HGD, LCAT, PLA2G2D, HSD17B12, SAT1, TPH2, HK1, LEPR, GNPNAT1, ACSL5, ACSL1, PLOD3, PGM3, GMPPA, TM7SF2, CYP17A1, PI4KA, MTMR8, CHKB, OGDHL, SUCLA2, TKTL2, DBT, GCDH, MSRB3, CBR1, AKT2, ACAD8, THEM4, BDH2, PCK1, PPT2, MAPK8, H6PD, GCSH, ETNK1, ASRGL1, TNF, PFKL, AKR1D1, LDLR, DPYS, DLAT, PCCA, B4GALT2, DLD, LPIN1, GNAI3, ALDH9A1, PIK3R1, PRODH2, SDHD, FOLH1, ACSS2, HSD3B7, PC, IRS4, HK3, PTGES2, MPI, ADSS2, SLC27A5, GPCPD1, IDH2, AMT, PSAT1, PCYT1B, HMGCS1, NCEH1, SUOX, LIPF, LDHA, RIMKLA, PIP5KL1, IKBKG, SGMS2, PTGER3, COLGALT2, ACYP2, PLCH2, PGM2, PIP5K1A, MTMR14, PLCG1, CNDP2, TRAF2, JAK2, UGT2A2, CYP27A1, SOCS3, ACER2, PIK3CA, MGLL, ADCY3, PRDM7, INPPL1, CYP1A2, CERS3, PLA2G6, IPPK, GNPAT, SULT2B1, INPP5B, FABP5, SGPP1, SLC27A2, GSTA2, THEM5, DNMT1, ECHDC1, PTEN, CERS4, LPCAT3, MAOB, DGLUCY, LGSN, MBOAT1, DHCR24, APOC2, AGPS, HOGA1, SETD2, LIPC, TKFC, GSTT2, DBI, PLA2G2A, UGT1A3, SRD5A1, AASDH, ACOT2, CS, ALDH2, SUCLG1, GSTK1, GAL3ST1, CDO1, CAD, PGS1, IPMK, PFKFB4, UPB1, PDHA1, ADPRM, GSTA1, PAFAH1B2, PTDSS1, SAT2, TNFRSF1A, GSTM3, PTGDS, HACD1, UGT2B15, PDE3B, DGKD, CEPT1, PIKFYVE, CYP3A4, GYG1, HAAO, CHKA, PLIN2, UROC1, P4HA3, GADL1, DEGS1, GSTO2, PEMT, DCXR, MTMR7, PLA2G4A, FABP1, GLYAT, CTH, PIK3CB, INPP5K, TMLHE, FCSK, LIPE, AMY2A, SORD, OXCT1, HEXB, ENPP1, B4GALT1, GPX1, P4HA2, PGAM1, NR1H3, SMPD3, GPT, CHIA, DPYD, IDH3G, HAGH, CYP2C8, LDHC, EHMT1, SGPL1, RPE, ACY1, CHAT, GCK, ALDH3A2, CYP2U1, FAHD1, ARSA, AFMID, FABP3, CSAD, LDHD, NEU1, PIK3C2A, SCARB1, UBC, AACS, MGAM, ACSM3, ACOT7, ACOX3, RPIA, SHMT2, TPI1, ADI1, FIG4, SORT1, CYP2J2, LDHAL6B, DGKH, LPL, UGT1A5, DBH, FH, GCAT, ACSM4, FADS1, ALOX5, MTOR, PYGB, ELOVL7, CMAS, RIMKLB, NSD2, ACOT1, PFKFB3, UGT2A3, BPGM, EHMT2, SRD5A3, ACOX1, FAHD2B, IKBKB, NAGS, CPT1C, HIBCH, SETMAR, HPGDS, SDHB, UXS1, GALE, LCT, ACSM2B, RELA, GLDC, LSS, PPARGC1A, PPT1, ACO1, PKM, TYR, PFKFB1, PLA2G1B, LYPLA2, NPY1R, HEXA, NANP, SEPHS1, GSR, ME2, ACOT8, FBP1, ACSM2A, GAD2, SRR, PIP4K2C, UGT1A9, ALDH3B2, PCYT1A, CAT, ACACB, ECI1, CYP2E1, GLS, ASNSD1, SCD5, DLST, HSD11B1, UGP2, PYGL, PIP5K1C, GSTZ1, SPTLC3, SUV39H1, PLCB2, SOAT1, GFPT1, CERS1, PLCH1, ALDOC, TECR, KMT2E, DGKG, PDPK1, SETD1A, GMDS, MGST2, UGT1A6, G6PC1, UGT8, ALDH1B1, NFKBIB, ALDH1A3, LRPAP1, UGT1A10, FDFT1, TAT, CKB, PIK3CG, AASS, ADCY2, GANC, HAO1, GDPD3, DDO, PHYKPL, GOT2, GLS2, NOS3, HMGCL, GAPDH, LYPLA1, RBKS, AGPAT4, AANAT, GAA, ALDH3A1, ASS1, HAGHL, GAPDHS, PLA2G4C, PLCB3, AGK, GPT2, PLB1, PAFAH2, CHIT1, KYNU, PECR, UGT2A1, PRPS1, PLA2G4B, RPEL1, GPX5, PGP, TKT, DHCR7, UGCG, LIPA, HADHB, HADHA, CYP51A1, PCBD1, GALC, ACSL3, INPP5D, ACSS1, CHUK, PYCR3, ADSL, AGPAT1, NFS1, PLPP4, CPS1, GGT5, CKM, P4HA1, LPCAT1, LDHAL6A, INPP1, GLB1, MTMR6, NEU4, PRKAB1, ADH4, PCYT2, STS, NEU3, GNPDA2, KMT5A, SDHC, STARD3, XYLB, ACLY, FABP6, ENPP3, ISYNA1, LALBA, IDO1, GLUD2, SI, PHGDH, SARDH, PLPP5, ADRB2, CYP3A5, MAPK10, PTGS2, ADSS1, CYP1A1, ALAS1, DOT1L, VAPA, ABAT, CYB5R2, CRYL1, MSRA, AHCYL2, PLA2G15, SATL1, CBR3, HYI, HPD, MTAP, PGAM2, ADH1B, NPL, SMOX, HACL2, ALAS2, ANGPTL4, ITPK1, AGPAT2, IMPA1, UGT1A1, PCK2, MAT2B, IDH3B, MTMR2, GSTM2, IL4I1, LPIN2, GPX8, TNFRSF1B, ASPA, INS, ACADL, PLPP1, HSD17B4, ELOVL3, CYB5R4, ACSF3, PAFAH1B1, GBE1, ACO2, ACSM1, MSRB2, UGT2B10, SACM1L, SEPHS2, GSTCD, CBS, STAT3, GALT, DGKE, PI4KB, PFKM, ACAT2, GSTM5, PIK3CD, TREH, AMD1, NOS1, INPP4B, ELOVL1, ACSBG1, PAH, CPT1B, OLAH, CRLS1, APOA2, PRKG2, GLA, ELOVL5, GYS1, PIK3C2B, INSR, NSD1, HSD17B10, BDH1, DGKZ, ETNPPL, PRKG1, KHK, GOT1, ADCY9, MAPK9, CKMT1B, ACAA2, CYP4F3, EZH1, CEL, ACAT1, PMM1, ADH1C, AMDHD1, PYGM, MECR, GCLC, TKTL1, UGT2B11, ALDH6A1, BHMT, HSD11B2, AMY1A, ACOX2, GYG2, SPTLC1, ITPKB, ITPKC, SLC2A1, PPARA, GPD1L, SETDB2, MSMO1, GFUS, AMY1B, ACADM, PCBD2, TALDO1, GMPPB, FASN, KMT5B, GPX3, MAOA, SELENOI, PLIN4, ACER3, SDSL, INPP5F, IRS2, G6PD, SMPD4, ITPKA, ELOVL4, HK2, TYRP1, PLIN1, AUH, HACD3, SYNJ1, PRDM2, GCLM, ILK, SGMS1, AMDHD2, CRYM, GSTA4, MAT2A, ACSL6, ENO2, HSD17B7, HSD17B1, CYB5R5, AMACR, COLGALT1, FABP4, ACSL4, OCRL, LPCAT2, TST, BBOX1, MTMR4, INPP4A, AMY2B, MMP1, ME3, PLCD3, SULT1E1, CYP24A1, SLC27A6, GLUD1, TPH1, NPC1, PIPOX, ACADS, MMUT, KMT2A, MRI1, MLYCD, CYP19A1, GSTM1, CETP, VDAC1, SORBS1, PLOD1, GNAI1, MTMR1, UGT2B28, GRHPR, CERS2, PNPLA7, SYNJ2, AMY1C, PAFAH1B3, INMT, AKR1B10, ACADVL, ACAA1, AHCYL1, ACY3, APIP, AOX1, TRADD, MCAT, OTC, SLC27A1, ACSM5, ADH5, MIOX, PFKFB2, PPAT, PGLS, PRKACA, SUCLG2, NANS, ADRB1, CERK, ENPP6, PLCZ1, APOE, MTMR3, MINPP1, NAGK, GLO1, LPIN3, KMO, PLPP3, SLC2A4, ACSBG2, PLD1, GBA1, MDH1, PRKAA1, GSTP1, TSPO, IVD, ADH6, LDHB, GGT1, HAO2, GK, CGA, PNPLA2, GYS2, IDH1, CKMT1A, ELOVL6, EBP, NPY, IRS1, CPT2, ENOSF1, AKT1, GBA3, ALDH3B1, SCLY, INPP5J, AGXT, MGST3, ACADSB, AHCY, PDHA2, AKT3, DNMT3A, SHMT1, ETNK2, PTGES, AKR1C1, DDC, APOC3, PISD, MCCC1, NPR1, BAAT, DEGS2, PLPP2, TMEM86B, ACMSD, GATM, AGPAT5, GALK2, GUSB, LDLRAP1, ABCA1, HPDL, VDAC2, L3HYPDH, PGD, CYB5R3, PI4K2A, FABP7, CYP7B1, APOC1, GNPDA1, ALOX15, CARNMT1, SETD3, TPO, TSHR, DCT, AOC3, ECI2, HSD17B8, FBP2, EZH2, PRKACB, PLTP, MAT1A, HNMT, OXCT2, BCKDHB, LTA4H, NSDHL, JMJD7-PLA2G4B, CRPPA, DGKQ, ASH1L, STK11, VDAC3, CPT1A, DAO, PIK3R3, PRPS1L1, AGXT2, CDS2, ADCY6, PLCD1, GPAT2, ACHE, INPP5E, HKDC1, CDIPT, NFKBIA, PLA2G12A, AKR1C2, ODC1, RENBP, ENO1, PTPN11, SDS, PGK2, PLA2G7, DGKA, GDPD1, MGAM2, CERS6, POMC, GSS, HDC, DGKB, PIK3C2G, ADCY7, MCCC2, ACSS3, ASPNAT, ASMT, AGMAT, ADCY4, KL, ECHS1, LPGAT1, B4GALT6, KYAT3, LIPG, ADCY8, PLCB4, SCCPDH, KDSR, ALOX15B, ME1, PPARG, PSPH, COMT, MBOAT7, STAR, SCD, SCP2, INPP5A, CHDH, GAMT, CYP21A2, ADIPOR1, SPTLC2, PNMT, G6PC3, HACD4, KYAT1, FAHD2A, UGT1A8, OXSM, PLA2G5, GSTA3, UAP1L1, SDHA, GALM, LCLAT1, OAT, AKR1A1, MYLIP, HADH, ALDH7A1, BCAT1, PRDM9, UGT2B7, GNMT, ARG1, ALDOA, CNDP1, EPHX2, GPX6, ENOPH1, PRKAB2, HSD17B3, OGDH, APOH, NIT2, SRD5A2, DGKK, ALDOB, VAPB, FPGT, NFKBIE, CYP11A1, NOS2, HACD2, PIP4K2B, PLIN5, DGKI, ASNS, CH25H, LRTOMT, ENPP2, ACOT12, PNPLA3, PRKAG1, GPD1, UAP1, CYP4F2, HYKK, PIP4K2A, MIF, ASPG, ACYP1, CAMKK2, PRKCQ, MDH2, NPC2, GNAI2, UGT1A7, ABHD5, CYP2R1, DERA, MGST1, PTGS1, GBA2, ASL, ALOX12, PGK1, ALDH4A1, UGT1A4, MCEE, ADORA1, ALDH18A1, GPAM, MTR, SPHK1, PCCB, DNMT3B, LPCAT4, PRODH, SETDB1, OSBPL5, PRDM6, DHDH, DGAT1, ASAH1, SMS, GSTA5, PCYOX1, PIK3R2, SGPP2, AGPAT3, KMT5C, ADO, PYCR1, AASDHPPT, FAH, APOA4, UGT2B17, TBXAS1, SMPD1, PTGIS, KMT2B, PPARD, GFPT2, LRP1, SRM, GALK1, ADCY5, TDO2, RXRG, ALDH5A1, PRKAG2, GPX2, PHOSPHO1, SETD1B, PLCB1, ADCY1, PGAM4, HSD17B6, PDHB, PYCR2, GSTM4, IDNK, DGAT2, MTM1, AGL, ACOT4, GAD1, PGM2L1, PTGES3, ADH7, DMGDH, ADPGK, TH, HAL, PIP5K1B, ADH1A, AKR1B1, CYP27B1, PLOD2, L2HGDH, FADS2, PLD2, OLR1, PI4K2B, LAP3, MSRB1, MTTP, IMPA2, MBOAT2, CDS1, ALOX12B, GSTO1, CD36, ENO4, GNAS, CYP39A1, SLC27A4, BCKDHA, RGN, MPST, BHMT2, ACACA, CKMT2, PLD3, ACSM6, EHHADH, AKR1C3, SETD7, SPHK2, ELOVL2, GNE, CAMKMT, PTDSS2, HMGCLL1, GLUL, CYP1B1, SUV39H2, PRKAA2, AADAT, PNPLA6, SC5D, FTCD, PAOX
